Paper: PMC4258263
Gene lists read by software from the paper's tables and supplementary files (Rummagene). Names were converted to human gene symbols, whatever the organism studied; row order is not kept.

Column: 13023_2014_Article_187.nxml--Unnamed_0
Genes (7): ASS1 YES1 NAGS ARG1 OTC ASL CPS1
